Paper: PMC8353806
Source: Rummagene, which extracts columns of genes from supplementary tables. Genes are given as human symbols even where the study used another organism, and not in the table's order.

Column: 12935_2021_2137_MOESM1_ESM.doc-1-Gene
Caption: Bufalin (Additional file **1**)  Additional file 1. Additional figures and tables
Genes (255): ANXA11, AMY1A, RPLP0, XRCC6, PABPC1, SERPINB6, RPS8, H2AC4, PPP1CC, MSN, EIF3E, CAPN1, RCN1, STIP1, MYOF, ALB, HBD, H1-4, PCMT1, YBX1, HSP90AB1, ENO2, ACTN1, XPO1, ANXA1, PDIA4, SPTAN1, RPL18, ACLY, EIF3B, GPD2, CALR, EHMT1, CCT2, RPN1, HSPH1, GPS1, TNPO2, GDI1, PIPOX, PYGB, TFRC, YWHAE, SYNCRIP, MDH1, PGK1, WDR1, CCT7, LTF, VIM, MIF, SND1, FKBP4, CCT6A, RPL3, MDH2, RPS24, ITGA3, COLGALT1, APEX1, RPL8, PLOD3, FASN, VCP, PCBP1, PRSS1, FSCN1, SLC3A2, ST13, APMAP, PGM2, LGALS3BP, LDHB, HSPA4L, RPL29, ABCE1, CFL1, RPS4X, DHCR24, RPL30, HSPA4, RPS12, CRYZ, PPP2R1A, HNRNPDL, AP1M1, TKT, RPS16, PFN1, HNRNPM, BLMH, DDX3X, MAT2A, EPHX1, CRTAP, GRHPR, ACO2, S100A6, HNRNPA2B1, ANXA6, CAPZA1, XPNPEP1, SLC25A3, FLNA, EIF3L, GNA13, H2AC11, CCT4, HSD17B4, HSPB1, EEF1G, UAP1, SLC25A5, AHCY, ACTR1A, RO60, SERPINE1, GANAB, PHGDH, PDIA6, RMND5B, HNRNPH3, TXNRD1, GSN, FKBP15, UBA1, PPIA, HRNR, CS, COPA, AKR1B1, EEF2, LDHA, KHSRP, SEC24C, TUBA1B, TUBB4B, DCD, SYPL1, ATP1A1, NCLN, PKM, H2BC12, HARS1, TARS1, ACTB, HNRNPU, HNRNPH1, PITRM1, PSMC6, RPL22, KPNB1, RARS1, TPI1, PREP, RPS10, FLG, CCT5, HSP90AA1, HSPA1A, DDOST, RPGRIP1, HSPA5, GPI, ILF2, ACADVL, PDIA3, GDI2, G6PD, RPLP2, ANXA2, EZR, RPL4, RPS21, NACA, IQGAP1, PSMD11, ATP5F1B, PRDX6, SLC1A5, PAICS, AHSG, FH, FLNB, P4HB, PSMC2, UBB, GGH, CPT1A, DNAJA1, EIF5A, PRDX3, EEF1D, CPNE3, PRDX1, ENO1, HSP90B1, CD44, ATP5F1A, EIF4A1, TUBB, RPL6, NCEH1, ACTR3, SCCPDH, ACTN4, VPS35, CORO1C, DPYSL3, SERPINH1, KHDRBS1, FAH, TCP1, HSPD1, RPSA, DHX9, MYL12B, NUCLEOLIN, CLTC, HNRNPF, LMNA, MYH9, MRPL39, RNPEP, LRRC47, HSPA9, EEF1A1, HNRNPC, ANXA7, TAGLN2, NIBAN2, AP2A1, DDX5, RPL31, PGD, ALDOA, HSPA8, GFAP, CKB, KPNA5, PAFAH1B1, H3C1, NAGK, GBE1, COPB2, DDX6, GAPDH, TLN1, CALU, KPNA2, HNRNPK, AJUBA, VCL, H4C1, AAR2
